Paper: PMC9772349 (part 4 of 5)
Gene lists read by software from the paper's tables and supplementary files (Rummagene). Names were converted to human gene symbols, whatever the organism studied; row order is not kept.

Column: 41467_2022_35388_MOESM10_ESM.xlsx-Venn_OL-Unnamed_15
Caption: anatomic regions is shown in Venn diagrams for OLs (Fig. 6a and Supplementary Data **8**)  Supplementary Dataset 8
Genes (756): PNMA6A TOX3 TIA1 ABHD14A GSTA4 MAP7 PLEKHG3 STX1B PRKCQ OTOA CRB2 DMD TGFA CAMK4 RTL8C ZBED5 SPINT2 MMD ARHGEF9 CDH11 ARMCX4 GLIPR2 THEM4 RNASEH2B COL20A1 XYLT2 PCP4 TF DKK3 NRXN3 LITAF ADAP2 C1orf122 ELAPOR2 CAPNS1 ST18 PPP1R14A PALM2AKAP2 TSPAN7 PGRMC1 SHC4 SLC39A10 DHRS11 ADRB2 NDN CD226 CRELD2 OSBPL5 KLHL42 PLEKHH1 FAM107B ENPP4 FADS1 CCDC7 INSYN2A TMEM158 SYT14 UNC5C TDP1 SH3GLB2 LLGL2 PARD3B PPFIBP1 ACTMAP VASH1 MACROH2A2 B4GAT1 TBC1D12 RPRML CSPG5 SLITRK2 SHROOM4 CAVIN1 PRR5L SERP2 ANKRD13B CHST15 ARHGEF40 IGSF21 TMED3 SV2A OPALIN POLR2F SHANK3 RNF220 KCNH8 SYT9 HBA1 TMEM235 PRTFDC1 HPN ANO4 MOG KCNJ10 AFMID PTPN14 FAM13C RHOG HBQ1 SMIM19 HDAC11 RPS26 TESK2 SLC12A5 DNAJC6 STRN PDE8A E2F3 CPLX1 CSF2RA SST PDE1A GFOD1 GLI4 MOBP SMURF1 NKAIN4 MOB3B GAP43 PIANP PIK3C2B INPP4B KLKB1 MDFI AGPAT4 TMEM258 JAZF1 CALR SRD5A3 SAMD13 LY6H CYB5R3 IFT80 LRRC63 ZNF608 TICAM1 LPAR1 JUP SLC13A3 TRAPPC9 KLHDC1 EPHB6 KCTD8 RHCG ADGRB2 SSTR1 CREB5 CYP4V2 HPCA YEATS2 KLHL35 SYT5 DAAM2 NTN4 MAST3 MAGEE1 PDGFA VEGFB EXTL2 TEK KIF6 TJP1 ZNF630 GAB2 TGOLN2 TMEM163 TBC1D13 ZNF235 GREM1 TMEM63A CHD7 ZNF404 GPR17 CHGB FBXL16 TAGLN3 KCNA2 CLDN11 SERINC5 NKX6-2 HNRNPL CARNS1 SIGMAR1 PRKCG PCSK1N CCDC122 INSIG1 SIK3 RHOU SLCO3A1 LCP1 ATP10B SNX22 SLC1A1 RNF13 CTXN1 NEFL NHSL2 SLX4IP CRYL1 RYBP ZNF415 PRRG1 CKMT1A PRKAR1B COLGALT2 DMTN CKMT1B EPM2A MNDA FRMD4B ANAPC5 SYT4 PRMT8 VSTM2B MPPED2 TSGA10 CAMK2B SEMA4C ZNF717 PDGFC MFSD6 FAAH NCAN DENND5A RSPO2 IDH2 NKAIN2 PSEN1 IQSEC1 KLK6 PDE1C MDM4 NDRG4 AIG1 FRRS1L SLF2 RPL28 ZFYVE16 RCAN2 TMED4 TSTD1 REPS2 CERCAM FADS2 AUTS2 BEND6 CAMKK2 PPDPF TNS2 EPDR1 COL9A3 PPIE COL11A1 YWHAH CDK18 JPH4 SGCB TMBIM1 PID1 KIF5A ARHGEF2 CX3CR1 TNFRSF21 OMG MAL2 PTK2 COL9A1 TM7SF3 LRRN3 EPHB1 CLHC1 GLRB AGBL3 OPRK1 NENF LYSMD2 ARHGAP33 CNPY2 MPZ VWA1 PLK2 PCSK2 ZFP2 EFCAB11 RGS14 UNC79 SKA2 SH3BP4 TUBA4A RECK PFKL C10orf143 SAMD12 MVP NAPEPLD SCG2 PMP22 CPLX2 C1GALT1 FEZ1 PZP KCNS3 LIN7B FBN1 CCNDBP1 RASAL1 SEMA6D CRYM SHISA5 PAK1 SLC9A7 TTC6 TET3 GPAA1 LDAH MSH2 SLC4A3 NGEF DNPH1 RBPJ LY6E BTBD3 ABHD14B RELB CDYL TMCC3 PHLDB1 CEND1 NAALADL2 COX4I1 HPSE UPP2 SCD SEMA3B TPBG PTBP2 CACNA1E FAM228B CILK1 LAMP5 MICU3 PSD TSC22D4 SPPL2B UPF3A TAC1 HNRNPA1L3 DAPK2 CDKN2D RPL3 REEP3 SPCS3 CTNNA3 TYMS THBS4 PTGDS GRIN2A CAMKV GLTP CCDC102B SERTAD2 PLD1 APH1B APLP1 SLC12A2 GJB1 PRKN ROR1 TUBA1A SRPRB LRP1 CAMK2N1 PLLP MTCL2 FGFR2 SEMA6A OSTF1 TNS3 TTYH1 NECAB2 FA2H STMN2 FAAH2 BCAS4 KCNK2 TTLL11 PHYHIP CD81 XPO6 COL9A2 MYO1D HID1 L1CAM SCG3 NCK2 GSTK1 CALY VRK2 NEDD9 HSD17B12 IL1RAPL1 MAP4 MBP ARHGAP1 MIPEP KCNK10 PLP1 GLRA2 TUBB4A PDE4B SLITRK1 GRM3 TMEM144 ADGRE5 STXBP6 FAM221A CNP SH3TC2 VWC2 EFS NASP EDIL3 CUEDC1 PTPN5 CRHBP APOD NTM FKBP1B FABP7 NOVA2 UGT8 WIPF3 C12orf76 CYP7B1 IFIT3 LANCL1 SLC4A8 ADORA1 SV2C GPR62 HMGN1 UNC5B GAD2 LSR GPR37 SLC44A2 LTC4S SEMA4D TXNRD3 SLC6A1 ZNF577 MPP2 LRRC4C LMO3 PACRG WDR27 ST3GAL5 ERBB4 PLD4 SH3RF1 SLC24A2 GNAI2 A2M SSBP4 PRDM5 SMIM10L2A CAT NBPF1 ZDHHC9 CALM3 AGK SNAP25 FKBP1A PNCK PRKCB TMCC1 METRN CTSO KLF8 PTPDC1 ASIC1 C2orf80 LDLRAD4 EVI2A NADSYN1 APBA2 EIF1AY TMSB4X ATP2B2 BLCAP LIPA SYCP2L NSG2 LDB3 TMEM125 ADAMTS4 NLGN3 POC1B ANK3 LUC7L CADM4 RNF170 PLCB2 PDGFD RNASE1 ABHD17A SEZ6 GCSH LEPROT ADAMTS19 YIF1A ARHGAP23 PARM1 OSBPL1A NEK3 CXADR PPP2R2B COL28A1 DMXL2 NDUFC2 DACT3 ITM2A RAP1GDS1 CLASP2 PCBP4 FTCDNL1 CDK5R2 TMC7 CNIH2 FEZ2 HECW2 HAPLN2 INTS13 NCDN EIF4E3 CDC14B NFATC2 WASF1 ARL8A EBF4 SLCO1A2 ACYP2 GRINA TMEM121 FOLH1 ECHDC1 LPGAT1 HES4 SYT11 FSCN1 ME3 GREB1L AKAP6 STMN4 SLC1A6 CCDC112 MAG NACAD CPB2 ZNF536 GPR37L1 GJC2 COMMD10 NRIP3 REEP1 MARCKSL1 GPD1 MGAT3 CDC42EP1 FBXL4 ROGDI UCK2 CD99L2 RETREG1 MTX2 KCNA4 WSB1 PNMA2 CMTM5 CALB1 ZNF135 MYO15B LRRC28 TBC1D9 CALN1 PLAAT1 TMEM151A ENDOD1 TTC23 HSPA5 SLC39A3 ZKSCAN1 CREG2 SLFN5 PLPPR1 CA14 KCNK1 AKAP5 TMEM98 ZP3 NPDC1 BASP1 TMEM35A LAMA2 DSCAML1 STEAP2 VLDLR PTPRD VSTM2A APCDD1 MAGED2 ZFY EEFSEC COBL HS3ST5 NCALD PTPN21 GLT8D2 TALDO1 FNBP1 FAXC THBS2 PTN TMEM130 PLPP3 ASPA SESTD1 GXYLT2 BRI3BP ARL10 SH3GL3 TMEM191C CADM3 AOAH ZCCHC24 PCDH11Y SCN2B PLD5 LRATD1 PCP4L1 ZC3H12B STK39 MMD2 MYL6B MKKS MAPK6 RAB7B TPM4 NTNG2 JPH1 TGFBR2 CDPF1 ARHGDIG HSP90B1 LIG4 MTSS1 CHKA SRCIN1 SLC25A15 THY1 C14orf132 BCAT1 UCHL1 SLC48A1 SEC14L5 TLCD5 CDH1 PKD1L2 COL16A1 MLEC PAQR8 B3GALT1 CLUL1 PCDH9 MTMR7 KCNF1 EXOC7 SVEP1 ETS1 SCD5 AKAP1 BCAS1 SERPINE2 NPTX1 ICOSLG OLFM3 RCN2 S100B RAD51B MAGEH1 HTR4 ENC1 DPYSL2 LIMS2 NRSN1 RSRP1 TAB1 IMMP2L PDE6B GAL3ST1 SYNGR2 TMEM9B S1PR5 PRSS23 DLG2 CDS2 OR2L13 TACR1 PPP1R16B GABRD TUNAR DUSP16 LGI3 LMTK1 SCARB2 ADISSP GSG1L MEIS1 GNG2 PADI2 SLC32A1 ENPP2 CREB3L2 PBX1 SLC35D2 NRGN GSN CRYBB2 CDK5 TRIM59 SH2D5 GLDN FSIP2 SEMA5B NLGN4X ZEB2 SREBF1 TIMM17B ZNF518A APP TJAP1 ASTN2 SNCG CD9 STEAP1B C1QTNF4 RBP4 SMIM45 GNAI1 IGSF8 NFYC MTERF1 ITM2B CD200 AGAP2

Column: 41467_2022_35388_MOESM10_ESM.xlsx-Venn_OPC-Increased
Caption: anatomic regions is shown in Venn diagrams for OLs (Fig. 6a and Supplementary Data **8**)  Supplementary Dataset 8
Genes (725): TCEAL9 AVIL GSTM1 RCN1 USP6 GNG5 EARS2 SLC25A1 SNX19 TSHR APOD LSMEM1 PTBP1 ZMYND11 YTHDF2 ASTE1 TNIK LPIN1 RPS27L HARS1 NEBL TOMM34 MCOLN1 ZDHHC14 TCF4 NALCN ZXDC SOX2 DVL2 SULT1C4 CYB5R4 DUT PILRB COBL ZNF420 EEF1A1 GLIPR1L2 SALL1 ZNF605 PDIA6 HIP1R UNC5C ZNF69 CD59 SLC25A42 TNIP2 CSNK1G3 POLE SLC7A2 PITPNC1 TENM2 SVEP1 IFT56 ZBTB38 DELE1 ABHD6 AFAP1L2 LRP4 RIPPLY2 ZNF207 MTG1 HELB PGRMC2 STRC FAR2 EDRF1 RNF149 DEDD2 TSC2 GRK4 CNTFR SUMO4 H2BC5 DERL1 USP15 ATF6B ZNF654 MSRA PRKG2 MORC2 BRD2 VPS9D1 KCNH7 RBP1 FCHO2 SLC2A12 ARL14EP PGM3 BANF1 KIF5B PDZD2 IGF1R SIK3 DYNC2I1 TTYH2 ATG13 PEX1 NRG1 ZDBF2 PPP4R2 RAD52 RIN2 GPR155 PHC2 HAVCR2 NACC2 ART3 HTRA1 HNRNPH3 KATNIP CBFB TCHP SAMD14 SPATS2L PCDH9 ADAM10 CCDC174 DOP1A SH3PXD2B RBM12B USP36 NKAPL UHRF2 PABPC4 CLDN15 PALM CCT2 XPNPEP3 TTBK1 COL5A1 TLR2 ITGA8 CPSF7 MC1R NBPF12 FGF17 POLR3F PTPRB SLC18B1 RASD1 TDP2 CNOT3 SPART MRO ATP8B1 APIP NBPF20 KYAT1 PCMTD2 IGSF9B ZNG1A MAGED4 MYRFL PHF1 ACTL6A KLF5 PNPLA8 PIP4K2A CYP20A1 RYR2 ERO1B SERPINF2 ZMYM6 ASNSD1 TRHDE FCF1 RAPGEF1 CREBBP LRRC37B PRMT2 MTRF1 PICALM TIMM21 SLITRK5 SF3B6 GSTT2B SPP1 CRYGS LGALS3 GCDH FASTK ZNF253 ZBTB35 MYBPC1 GRN AQP1 STK38 PYGL CUX2 PNRC1 LRRC37A2 ZNF626 ASF1A GTF3C5 FKBP14 ASB7 INTS4 TSC22D3 CA3 WIPF1 METTL16 RBM48 MTHFD1L TRMT1 AR RNF144A CNBP C10orf90 ZNF737 NUMBL TGIF1 NLGN2 PRODH SH3BP2 ADAMTS9 ANKRD10 TRAP1 PCDHGA8 PTGR3 PRPF40B DIS3L GSTM5 ANKRD44 ZFPM2 C4A ZNF510 ZNF561 SNAP91 HFE SAMD1 TAFA1 SRGAP2 PHF20L1 CTBP2 ZNF471 SMOC1 SRSF4 CNTNAP2 TNKS GLIS3 MED13L CLIC4 ZNF503 BTBD17 RHOT1 ARL17A BRD7 ORC2 CHAC2 RALGPS2 ARHGEF2 MALT1 CCDC30 AARSD1 FHIP2B CDIN1 TSLIG2 INPP4B PABPC1 SAP30 UFD1 SLC25A39 TTC9C SMC1A ADARB2 EFHB GTF2F2 P2RY11 TPM2 HINFP LHX2 MAGED4B GTF3C2 TTC14 LRRC37A CLNS1A TMOD3 HSPA5 DACH1 ZNF117 RNF216 ALDH1L1 POLR2J CBS SESN1 RPL30 BCAN C2CD5 KLHL4 TLN2 TSNAXIP1 BBS7 RHBDL3 PHC3 RBM33 FRMD3 SLC29A2 NFE2L2 RAMP1 RAPGEF4 XBP1 ANKRD20A1 IDH1 NBPF11 GNB3 NUP62 TMEM68 SOX13 RGCC ATXN2L RNF175 EMSY KRR1 FADS3 LRIF1 DNASE1 SMARCAD1 TPD52L1 ITPKC MANEA ZNF594 SLC25A28 TMF1 PMPCA KARS1 BMP2 PYGO1 MSI2 RNF40 TCF20 TRPV3 COG4 AGAP6 CRADD FBXO42 ELP4 GLYR1 DPP4 CAV2 TM7SF3 AK1 NKAIN2 ZNF646 KCNAB1 GSG1L DPF1 NR2F6 MOB2 SPDYE1 FNTA ZNF358 NBPF14 NPAS2 MEGF11 BMAL1 ST6GALNAC5 OLFML2B SLIT2 NCOA2 CLN6 RPL37A PTCH1 PRKAR2A SPEN PLXDC2 BAALC ROBO2 DEK SNW1 CNTRL RBM6 TNS2 PLEKHF2 KMT5C INPP5E ASCL1 VEZF1 ANKRD37 PDE8B CABYR CEP350 PPIB NCSTN VARS2 PLEKHA1 ATP2B1 SLC38A9 TMEM87A POLE2 IFI16 KAT2B ST8SIA3 ZNF770 GPSM1 IFT140 PTCD3 ZNF721 GNRH1 TNFRSF11B BRINP3 SRI GANC GATM ABTB2 GMNN ZFP69B PRPF39 ANO8 NUP88 RAB3IP ACAT1 TRO FLCN ARID5A TMEM260 ZDHHC20 RESF1 TPP1 SOCS3 GLCCI1 CCNE2 H1-2 TYRO3 LRRC1 PTPRE IRS1 RB1 BCKDHB TRAF3IP2 TBC1D14 PCDH7 SOCS6 FAM20C NBPF9 MAP1A ADI1 LRRC39 CD81 HTATSF1 ZNF37A PCDHGA10 LMBR1L PAXBP1 JAKMIP3 REEP3 ZNF614 THAP2 NPRL3 ICE1 MICAL1 LRRC61 BBX PDIA4 KAT6A SPATA1 EDEM3 TRMT13 ANKRD46 ZNF280D LRRIQ1 INTS6 SLC1A1 CDK2AP2 CA13 DIS3 PMS1 C4B PRKAB2 THAP9 SGF29 CAMKMT CHMP6 FGFR1OP2 CACNA1B TIAM1 ENTR1 CUL1 CSRP1 CTIF RELA GALM GLUL MTHFR SPAG1 BEND7 POU3F2 WDR74 COL27A1 DUSP12 HDAC7 LRRC58 TMEM181 DHX34 HSP90B1 TADA2B ZC3H12C CDC27 NOCT SLC25A32 NCOA4 KCNQ5 ZNF804A ZFP36 CLVS2 LHFPL2 MEIS2 FAM50A PIBF1 KCNJ11 CHERP ZNF30 BET1 UHRF1 JADE1 ADGRB3 SCN3A NBPF26 HDAC10 UBN2 LAMA5 MAPK4 ST7L HSD17B13 TTR FMNL3 ZNF385B DSCAML1 HTR1E POR BCHE RAI1 ABCD4 ATR SGMS1 MED25 PRR5L NPIPB5 SH3RF2 ATF2 MFSD2A QKI PRKD2 CPSF1 PHF21B TMTC1 KIRREL3 PMPCB TTLL9 NEXN NCBP1 PDIA3 ASB14 SALL3 IGSF11 CSRNP1 AHCTF1 ERBIN GSTM3 DCAF17 ARID2 PRH1 FMN1 CBLN2 RIOK3 SLC12A6 TENM3 NELFCD MTUS2 ZBTB11 LMNA CILK1 PRPF8 MPST WWP1 HEATR1 LPL DLGAP2 TRPC4AP SAFB TRMT5 AK3 TMEM132C VPS54 MAF PCID2 MAP3K3 NCAM2 KAT8 TSC22D4 SULT1A3 PIDD1 CHADL RAD23B H3-3A KCTD6 BTBD8 LRP2BP RPS6KA5 MLXIPL NFKB2 TBC1D17 PCDHGB6 SMOX JADE2 HAPLN2 KCNA1 NOS1 AFG2B PSMA6 CAMK2D TTC6 OTUD1 EIF3F ACVR2B CREB1 FRMPD4 HAP1 CHST8 PHGDH KCNIP1 SLC26A2 HSCB QNG1 LTAP1 NAB2 NOL8 ACSS2 MTERF4 RAI2 SIRT6 SPHK2 COL6A6 HERPUD1 CSGALNACT1 UBQLN4 FMNL2 CSMD2 ZBTB2 UBE4B KIAA0930 GDPD1 TRIM56 AK9 CIRSR ZC3H7A GPNMB TAF15 PEX3 GPM6B RYR1 C5orf24 CELSR1 IL17RB TCOF1 ALDH7A1 JPH4 ARHGEF11 SH3GLB1 DLG5 TNFRSF1A NAA35 CCNL1 TAPT1 UNC13D ALG12 TRIM65 CCP110 TBC1D23 OSMR TMEM200C SMIM30 LINGO2 CHST15 MARK1 KLHDC2 MKRN2OS SF3B1 TRABD TPP2 AVL9 PHLDA3 STYXL1 UBA2 PELI1 KCNT2 ABCD2 GRM7 ZBTB5 MYT1 DTX4 PCDHGA6 C14orf93 SGK3 SRSF9 RBM12 EGLN3 MITD1 FRY WDFY2 AKAP8L NRG3 PNRC2 NBEA MEIOC SCYL1 LRRTM3 APCDD1 SRSF7 DOCK10 NEK10 EEF1D ADGRL2 TRA2A SH3BGRL TXNL4B ARHGEF33 DIP2A PDPK1 NUDT6 GRIK3 RASA4 ARHGEF3 VSX1 UTP6 KRIT1

Column: 41467_2022_35388_MOESM10_ESM.xlsx-Venn_OPC-Unnamed_1
Caption: anatomic regions is shown in Venn diagrams for OLs (Fig. 6a and Supplementary Data **8**)  Supplementary Dataset 8
Genes (422): DCTN1 SPARCL1 ATF1 RBM38 NSA2 MT1H NPIPA2 TANC1 WFIKKN1 ZNF550 BNIP3 AASDHPPT SOD2 ZBTB37 FBXL20 HLA-DMA CTBP1 ENSA PRICKLE2 EFTUD2 HNRNPUL1 HDAC9 GABRB3 FAM181A MATN2 HELZ CFAP251 CDK8 ITGB1BP1 SH3BGR VASH2 WASHC2A GSE1 USP1 UBA5 LRRC57 SORCS2 CDK12 TMEM123 SH3YL1 EHMT1 PRRT2 FERRY3 RUVBL2 TBCK PRPF38B ARHGEF12 RCC1L CLASP1 TRNAU1AP MSX1 TCTN1 ASIC4 GOLGA2 JAKMIP2 TSHZ2 HSPA8 SLC39A6 ARHGEF6 PDE4A ATP2B2 CELF5 FUT9 GAS2L1 DYNC1H1 DNAAF9 GYS1 VIM COPG2 KMT5B OSGEPL1 FDFT1 ANKRD39 CAPZB CCDC120 FNBP1 ATN1 SYBU MLLT6 RBM5 UBQLN2 ANKRD36C CNMD TAOK2 PMVK SNRNP70 LTBP3 LRRC37A3 ZDHHC15 PLOD2 PLD6 NUDT16L1 ZNF506 GTF2IRD2 CYFIP2 OGFOD1 CEP112 SC5D FDPS XRCC2 FAT3 MID1 EHBP1 KANTR PCNP DACH2 KIAA2012 ZNF623 NOL3 ZNF134 MGA MASTL ZDHHC11B PSMD10 RNF168 ZNF219 PCSK2 TCEA3 HMGCR KCNIP3 TRIP10 DHCR24 FRMD4A SEZ6L2 DLGAP4 PAFAH1B1 MAEA SLC7A1 TRERF1 UBE2Z TTLL7 PIEZO2 DCLK1 KDM6A ZNF664 FLOT2 CIMAP3 RGS6 NEU3 ANXA1 PITPNA ANKRD36 PLEKHA4 PPHLN1 RGPD3 MAN1A2 FAM185A MIER3 CAPN2 DTX3 SCAMP5 MAP7D1 CCDC18 NCOR2 MBOAT7 BSG CDK11B ATP6V1C1 SMAD7 EML2 KCNB1 PRR36 POLRMT KHSRP TRIM2 SIAH2 SPX YY1AP1 ARHGEF40 ATIC RBM15 MARF1 SREBF2 KIF1A CLK3 MSMO1 SUGP2 NAA30 DONSON MACROD1 LETM2 NFATC2 NPIPB8 NUDT4 RPP14 LRRN3 FHL1 GRIP2 USP45 RAB11FIP3 CAMK2G CDC42EP4 RAB40C CEP170 ANKRD36B TRIQK DACT3 CCDC144A COL21A1 ATXN7 SPARC ELFN2 NUDT21 RNF157 SPA17 RUFY2 ZDHHC21 DAZAP1 SIRT7 CASP1 NPNT CGAS RTN1 HSD17B1 RNF182 HSF1 TGOLN2 MSRB3 GLI2 SYNE2 GFPT1 RNF150 ARHGEF25 ALDH6A1 CALN1 TSPYL4 ABRAXAS2 SLITRK4 PPP2R1B CDK17 PIGF CIZ1 NR1D1 IST1 SLITRK3 ZNF347 ATP6V0A1 MRAS MUC20 PDZRN3 MAPK13 SELENOO SMNDC1 PPP5C HACL1 FKBP1C ZBED5 PARD6G DDX3X ZFTRAF1 ACOT7 ARL9 HM13 DCDC1 PRKAR1A ZCCHC14 STH LSM14A RPTOR KEAP1 UNK CELF2 ZNF197 ZNF706 NOTCH1 ERI3 CCDC136 HMGCLL1 NUP210 SMG9 TASOR2 TEF ACSL4 ZNF140 SVOP LGI2 NME9 SENP6 LRRC69 BTBD1 RNF6 PLXNB1 DCAF7 MAP3K5 RBAK PHACTR2 FAM193A INPP5F HERC3 SPHKAP CSTF3 ZHX1 LMO4 ZFYVE28 CCDC186 CDKN1B TRIM32 RTN3 METTL21A ING4 CCAR1 C6orf89 RHD KMT2D PFDN4 MRPS14 FSTL5 ST6GAL2 FRMPD3 CAMTA2 SNCA CARMIL3 NRIP1 NFIX MBD3 TSC22D2 DNM2 SZT2 SEC31B BRSK2 RBM10 LMNB2 ARFGAP3 RNF115 SCAF4 SEC14L4 NPIPA5 TBC1D8B STX16 SLC25A27 MAOB ZBTB18 MAP3K6 GPR173 SEMA4B GRB10 FAM117B G2E3 PRRC2A DISP1 DNAL1 MRPL30 SGSM1 EXOC5 FAM222B NLGN4X ATAD2 NHS FAAP20 SRRT TSLIG1 SMARCA4 TSPAN5 TECR AP4B1 TCP11L2 PER2 GRIA3 UNC80 CTDSPL2 NCR3LG1 SLC25A41 HGFAC SLC4A1AP NR2F1 CYP2U1 GEMIN5 GIT1 CPAP CFAP70 ZBTB4 SLC25A40 B4GALNT4 EIF4G2 POU3F3 LDLR NKRF MOB3A CFAP44 ACVR1 DZIP3 NFE2L1 UBALD1 FBRSL1 PYGO2 ABR LRAT PDLIM4 AGT CDH22 RFX1 ZMAT4 ATP11A KCNN3 ECT2L E2F4 C2CD2 LCOR MAVS ANK2 TBC1D1 CP PLEKHA6 LRRTM2 GRK3 TRIM23 PHF10 INSR UPF1 DNAJC21 NUBP1 SPMIP6 SLC30A1 PPP1R8 BLTP3A NISCH FAS STRN4 MED13 DUSP6 ANKMY2 EIF4G1

Column: 41467_2022_35388_MOESM10_ESM.xlsx-Venn_OPC-Unnamed_2
Caption: anatomic regions is shown in Venn diagrams for OLs (Fig. 6a and Supplementary Data **8**)  Supplementary Dataset 8
Genes (372): KRCC1 CGGBP1 MT1E APPL2 KIZ IPO9 COL6A1 BANP UNC5A SLC24A2 FDX1 GPATCH8 CRBN AP5M1 BMERB1 ALDOC ZBTB1 THUMPD3 TOPORS TMT1A PTPRC UBE2G2 NT5C2 KIF3C CIITA BTBD2 TOP1 CSPG4 KLHL9 RAB31 TCAF2 TSGA10 DHX9 FAM222A RHOU GAK HBP1 NFASC IQCJ-SCHIP1 KLF15 SHC2 BCR PTAR1 AKR1C1 VSTM2B CHST3 BEST3 SLC25A53 IRAK1BP1 PACS1 TRIM28 AHCYL1 MAPK8IP3 ZNF365 ATG7 DENND4A ZNF83 TRIM8 SGK1 ZNF655 ELF2 SAMD4B LIPH DGKG KCTD3 SYNRG WASHC4 MARK4 TANK NOP58 FOXK2 B3GAT1 RLF PHLDA1 NPIPB11 KCND3 INPP5A HVCN1 TTC17 ZMYND8 ADD1 PAN2 STAT3 DENND4B PPP2R2D STXBP5 SLAIN1 FOXO3 AHDC1 FBXO28 PHF21A SGIP1 PHIP TBC1D3L CDK13 MRPS31 FAM120B P2RX7 KITLG UNC13A HDAC3 TMEM43 VCAN CDH20 SNX1 SHPRH ATM TAF7 NOP56 GSDME SIK2 GRAMD1C SLC6A8 ACTN4 CRK PCSK7 ZBTB16 ABCC5 TOM1L2 BEGAIN ELOVL5 ATOH8 NFE2L3 PRKG1 ZNF675 SYCP2 RNF169 SRGAP3 AQP4 DEF8 ZNF780B GAB1 ITSN1 AMER2 RFX7 GUCY1A2 FBXO11 APOLD1 SLC25A18 DDX56 PLPPR5 PCDHGA5 CSRNP3 ANKDD1B CTNNA3 FOXP1 ALKAL2 SCAF11 FLNB HFM1 SMC5 ATP10D ZNF397 KDM3A PYGB RB1CC1 C16orf95 DHRS7B PIGP KLHL21 ELOA KIAA1958 PSIP1 ARHGAP5 THRB CAB39L AZGP1 TYW5 ABCC8 ANKRD55 METTL6 PHACTR3 EFCAB13 PKD1 MCL1 EGFR RNF130 SORT1 THRA NPIPA1 DLL1 WDSUB1 CLASRP MAP4K3 ZBTB8B ATP2B4 PDE4DIP TPM1 ERGIC1 STON1 LRRC7 KCNMB3 OTUD7B TOM1L1 ARFGEF3 KLHL22 CERS4 CLOCK GPR135 CTHRC1 SHOC1 SQSTM1 GOLGA3 DOCK11 HSD17B7 SMC3 RBM14 ALDH2 WDR19 CCND3 TAB2 RASGEF1B CPOX ZFHX2 NES IKZF2 PACS2 SOX8 NRDC SSBP3 RTKN ZNF516 EZH1 KIAA0232 PLIN5 MT1G KIAA1549 AKR1C2 ARID4B SPTBN4 RGS2 KIF19 NFATC3 CCNA2 BAIAP2 TAFA5 NSD3 KANSL1 ZNF791 INHBA ODAD3 KLC4 MINK1 TMEFF2 YY1 FAM13A SLC35E3 RASSF4 CCNG2 EEF2K SCN9A LINGO1 CDH10 FBXO32 ZHX2 TSEN15 CUL4A FIGN BCLAF1 ZNF782 PLGLB1 IKZF5 ADIPOR2 PXK KCNQ3 GTF2IRD1 TNRC6C ASAP3 PRSS12 RFX3 ATAD5 CRLF3 ARL17B RPS6KA3 NBPF8 PIP5K1C WDR41 NLRC4 DCAF10 JAM2 LEPR UNKL UBA1 ZNF281 GADD45B SH3RF3 SYT17 OMG FOXO1 IRAK3 RASA3 SLC38A1 SRP72 FAM193B ZBED4 FHL3 DHODH QRICH2 POLN NAALAD2 GNG7 ITGA10 RPF1 MSH4 LRRC19 ZBTB7A COX19 NIN ZCCHC2 PLCG1 PARD3 NXPE3 ARAP2 ITPK1 TUT7 ZMIZ1 ANKRD42 ABAT NEDD4 ARHGEF10 SWT1 BAZ1A CSNK1G1 ZCCHC8 TBCD SCN2A PITPNM2 PCNT AGAP3 OGFRL1 FBXO31 NFKBIZ CFAP92 MCF2L RBM23 SRRM3 RGS12 NEK4 KDM4B MAPKBP1 EVI5L CLEC16A PHF19 CIBAR1 IRS2 GJA1 CPEB3 APC2 H4C14 ZNF814 HIP1 CNOT11 CASKIN1 CDH18 N4BP2L1 ADGRA1 LMTK3 MFSD11 PRIMA1 PPM1B NDRG2 SAMHD1 CSNK1E CRISPLD2 PIEZO1 MXD4 LMF1 TRIM4 LPIN3 ZBTB33 COQ9 BLZF1

Column: 41467_2022_35388_MOESM10_ESM.xlsx-Venn_OPC-Unnamed_3
Caption: anatomic regions is shown in Venn diagrams for OLs (Fig. 6a and Supplementary Data **8**)  Supplementary Dataset 8
Genes (237): ASNS GALNT18 HSPB8 WBP2NL CRX ZFAND2A AZI2 PUM3 FANCA HYPK ANKAR PLIN2 TLR4 PHF14 PKP4 BID SEC61G YTHDC2 MYPOP UBR5 GPATCH2 TLE4 ST3GAL6 COXFA4L2 PARP9 CEP295 MTA2 BDP1 BRD10 BTN3A3 GOLGA8A SAMD4A RNMT ZSWIM1 KHDC4 SORL1 HBS1L PDZK1 TPTE2 H2AC25 RPS25 RNF138 NKTR CENPC NKAP OTULIN SNRPB YIPF1 USP30 WDR5 INO80D NOC2L VGF SECISBP2L KMT2E ZNF451 TCEAL1 CAV1 LARP7 COMMD3 MALSU1 ZNF880 KMT2B SBNO1 DNAJC7 TRPM7 STAG3 SLC24A1 ARL6IP5 RTCA RMND1 NBPF10 TINCR IKBKG CCNT2 USH1C NEMP1 FREM2 USP48 BOLA2B SERF1A FLII ASXL1 RGPD5 DNTTIP2 C19orf18 SMARCA1 EIF5B ID3 FNIP1 SLC30A6 ZNF563 METTL25B DUS1L DDIT3 AZIN1 MIOS TSC1 ZNF260 FBXO7 C20orf96 CCNT1 ADAMTS18 PUS3 TAF1C ARID4A PPIL4 MRPL50 RNF8 DDX17 CFP KDM1A CNEP1R1 VDAC2 UTP4 CHD3 DUSP3 ATRX KIF21A UPF2 BMS1 SRFBP1 RPL36A HELLS ZNF483 CD44 HILPDA CCDC175 TCERG1 CCNH ORC4 CCDC28A STAG2 DDX18 SERF1B NPR3 CIT ATG10 CCDC170 DDX41 CRNKL1 HSPA12A NDUFB11 VAMP2 OCIAD2 MLH1 ZNF714 NPIPB9 EGF GOLGB1 FABP5 GPR180 RIPOR2 KIN GPN2 SNED1 HSBP1 SLC35F4 MOXD1 PLCD1 TFAM USP21 C1RL NDC1 CLIP4 METTL14 SNRPG TRIP12 CFAP221 EGR1 FRAT1 KDM5A SNX2 SLC2A3 USP34 MYO15A B2M ANKZF1 NPTX2 TBC1D32 CMYA5 AP3M1 NPIPA8 LRRC2 NUP107 ZNF224 EPS15 PREX2 SELENOW THOC2 PRPF40A CCSAP GNL3 MRPL9 MSL3 YLPM1 RBM28 SRSF5 KHDC1 UNC13C C5orf15 PCM1 CACNA1D NME3 SSB PREPL CDKN2AIP METTL23 KIF14 SULT1A2 EXOC8 HSDL2 MTO1 ZNG1E XAB2 FUBP1 RIF1 TDRD12 ADRB1 PRP4K ZNF621 NDUFC1 FERMT1 STMN1 PSAT1 MNS1 SLC19A2 HRH1 UCHL5 HLA-A FANCL ERGIC2 JUNB LUC7L3 ZNF639 SYNM ATG2B

Column: 41467_2022_35388_MOESM10_ESM.xlsx-Venn_OPC-Unnamed_4
Caption: anatomic regions is shown in Venn diagrams for OLs (Fig. 6a and Supplementary Data **8**)  Supplementary Dataset 8
Genes (88): DNA2 TUBE1 EIF4A2 KDM5C RSBN1L ARHGAP21 LRPPRC CHD9 MT1M FANCI CDC42BPA NQO1 THOC1 SETD5 AKAP9 SON PAK2 SNRNP48 BAMBI DSEL HPS5 BOC SPOUT1 TPT1 YBX1 PCBD1 KIDINS220 CEP97 TUT4 UBA3 TRAF6 TPST1 SRSF10 SLC7A5 TATDN1 RANBP2 MTHFD2 ATRNL1 ANKDD1A LARS1 DFFA WDR11 ANKRD26 ETFDH LIAS BRD8 NCOA1 N4BP2L2 SLC39A14 UFSP2 TAF1D RBBP6 KIAA0586 SLC12A7 PDE6C TMED5 PROX1 FOS CREBRF CRIPT CNOT2 DST RGPD6 ERCC6L2 DDX27 TIMM44 TMEM100 ASXL2 SLC35F3 CPEB4 RBIS RALYL ADPRS ELP2 SLC35F5 FLRT2 UBE2D1 ELAVL1 MAP4K5 PTPRJ DOCK5 ZC3H15 RHBDD3 USP33 COQ8A CHI3L1 CLEC18A YBX3

Column: 41467_2022_35388_MOESM10_ESM.xlsx-Venn_OPC-Unnamed_5
Caption: anatomic regions is shown in Venn diagrams for OLs (Fig. 6a and Supplementary Data **8**)  Supplementary Dataset 8
Genes (84): NPIPB2 KMT2A SMN1 TENM4 DOCK7 NUDT9 FNDC3A YPEL3 AEBP1 MTCH1 GFPT2 KIAA1586 ZFAND5 GNAS CAP2 SEMA3E SMN2 ACIN1 MATR3 CDC16 PRDX6 CHAC1 RRAGB DNAJA4 FERMT3 SEMA3D ARMCX5-GPRASP2 MUC12 DPYSL2 CDKN3 ALDH1L2 ATF3 RMDN1 ALK GEM SNX13 EIF2AK2 NPIPB15 SLC14A1 NAIP TAF9B KLF9 NGRN FAIM2 NF1 MAT2A PRPF38A MORF4L2 PGK1 ATP1A4 DICER1 TENT5A KPNA5 S100A6 PIKFYVE NPIPB6 RGPD2 MOB4 TRIM69 OGT PIM1 HNRNPU HPRT1 ABLIM1 LGALS1 RUFY3 SOD1 FSD2 TASOR MXD1 CHL1 TOPBP1 GPRASP3 YIPF4 PEA15 BRPF3 RPAP2 MYOT EIF5 CHRDL1 EEIG1 SNX14 NUDC PKN2

Column: 41467_2022_35388_MOESM10_ESM.xlsx-Venn_OPC-Unnamed_6
Caption: anatomic regions is shown in Venn diagrams for OLs (Fig. 6a and Supplementary Data **8**)  Supplementary Dataset 8
Genes (389): DNAJB1 FAM133B BCAR1 ELAVL3 SNX3 UBR1 PPP2CB ANAPC16 PMP2 BMI1 SRPX2 WHRN MAP2 MKLN1 JAM3 SKIC3 LIFR SMAD1 NAA50 FKBP4 TCP1 ABHD3 RNF19A ABHD13 PHYHIPL ZNF638 LYPLAL1 SOS1 HNRNPF L3MBTL1 DUSP1 MT3 HERC4 PLOD1 IL6ST DNAJA1 OGA GTF3C3 PPM1K SP110 NUP210L MXI1 CCT4 RAD18 CDKN1A PRKCSH SAMTOR HUNK CEP290 DDX11 HS3ST1 PRKX RIPOR3 STAT5B ALDH8A1 ATOSA RNF139 HECTD4 CAPN7 ATF4 CCDC88A ADCY10 BLTP1 IL3RA ARID5B GFM2 ZFX USPL1 H2AC6 SEM1 PRR12 SYTL4 CROCC MGST1 CC2D1A RXRA GALNT13 TCF25 MT1X KCNQ2 CTXND1 CC2D2A HSPA4 HIBCH JDP2 DIP2C SIX4 HSPA4L GPHRA CXXC4 KTN1 NFKBIA CEBPD HSP90AB1 GTF2IRD2B HIVEP2 MFAP3L HMGB1 GFAP TXNIP SAFB2 TNFSF13B BOK XPO1 DNAJB4 TRAF2 PNISR GIPC2 PLD5 PIK3CA RANGAP1 CEBPZ CCT8 CDH19 SLC7A11 WWTR1 MPDZ ITPRID2 NFAT5 C17orf67 HSPB1 CCDC62 TENT4B SPOCK1 NRCAM ZER1 HIF3A PAPOLA MAPT RNPC3 LEMD3 SNX31 MBNL1 ANKRD49 HSPD1 DCAF5 ARHGAP18 UTP23 CDH12 HNRNPA2B1 KAT2A KHDRBS1 NBDY AKT3 CARS1 PER1 HSPH1 IWS1 KCNJ3 ANKIB1 KLHL24 MBNL2 CALCOCO2 RAB23 SPR MIB1 DNAJB6 ASH1L ZHX3 ZFC3H1 DNAJB2 FKBP5 TFDP2 PURA HP1BP3 DIXDC1 CERS6 SLC5A3 TLE1 NIPBL SORBS1 OXTR ITGB4 TRA2B PXDC1 SUGT1 RALGDS TTC1 NT5DC3 CRYAB PDS5B CLIP3 PDS5A IQUB GTF2I NPIPA7 MAPK10 PGAP1 CCDC117 KIF1C IGF2R RBPMS CD96 CCT5 SCN1A BRCA2 CDKN2C RFTN2 NEMF JMJD6 GLB1L2 ABCE1 RHOBTB3 GEMIN2 INTS10 MPHOSPH8 CEP95 ARHGAP15 CLDN12 CEP126 CNTN3 NMNAT3 FXR1 DNAAF4 MERTK DGKE UBE2D3 HSPA1B SMG1 CPNE1 YAF2 ATPSCKMT GRIA4 CCDC59 PLPP4 GTF2H2C CHORDC1 BNIP3L CORO7 MAP7 RAD21 SLC38A2 ADAM32 MAP1LC3B MAP2K4 EFR3A YARS1 SNAP23 ITGB3BP NPIPB13 MYO7A SPIN3 MRPS6 TTC21B TSPYL2 CRELD1 MCMDC2 XRN1 BAZ2B BPTF PTOV1 CFAP161 DDX5 MAST1 HSP90AA1 FAM13C TDRD6 NUP160 FAM151B AHSA1 MARK3 MGLL KANSL1L NMT1 P4HA1 HDAC8 FAM107A CCT3 CHD2 LARP4 IARS1 CALCOCO1 CHPT1 HSPA9 TMEM79 GPBP1 BAG3 SERPINH1 FZD6 PNPLA7 CCT6A EWSR1 BAG2 CCDC81 GTF2H2 PRMT3 NUFIP2 CWF19L2 PCGF5 ARHGEF26 PTGES3 POLQ OSBPL1A SMARCA2 G0S2 NUPR1 TAFA4 USP47 SRSF12 GKAP1 APTX EFCAB7 HSPA6 YAE1 BCL6 SUPT20H UBR2 NAA16 CLU GPHRB AEBP2 ANKRD12 VPS13C CDKL1 PTPN13 SRRM2 PDK4 NFIL3 IFITM3 ATP2C1 RUNDC3B HSPA1A NDUFAF6 PLOD3 NPIPA3 IRF2BP2 MBOAT2 MOB1A YTHDC1 DHFR MAIP1 PDCD7 USP53 KATNAL2 HNRNPA3 MRPS5 TARS1 UBQLN1 SLBP KLRD1 CSF1 LRRC8A RAB10 TPR CLK1 PHYHD1 STIP1 KIAA1217 CASP7 AKR1C3 HSPE1 TMEM255A PPID RSRC2 UBE2B B3GAT2 MKNK2 GPRC5B HDAC4 BOD1L1 IFT172 CRYZ P4HA2 ETV1 AKAP19 SYNE1 CHST9 SPACDR CTDSP2 RPGR SPATA6L NPIPB12 TULP3 CD82 TOB2 AJAP1 ME2 SPECC1 OPA1 ST13 GCNA ITSN2 CACYBP OFD1 TRAPPC13 ZNF24 MT2A BACE2 CSRP2

Column: 41467_2022_35388_MOESM10_ESM.xlsx-Venn_OPC-Decreased
Caption: anatomic regions is shown in Venn diagrams for OLs (Fig. 6a and Supplementary Data **8**)  Supplementary Dataset 8
Genes (1174): WWC1 L1CAM FSIP2 COX7A2L MB21D2 DIAPH2 SLC36A1 TYMS S100A6 SLC68A1 RNF215 MTURN TENM4 FEZ1 FAM114A2 STK10 ACOX1 CYC1 TNFAIP2 TPX2 FGFR3 TMEM134 NUP43 CCDC184 CDC14A GAL MOXD1 MUS81 ALDH1A3 ZNF283 ZP3 EMC10 RLIM MYH15 PPP1R2 CASP2 DCTN2 ABCC3 TMEM132A TMCC1 GLRA3 MYLK TMEM33 GAL3ST4 HACD1 MTPAP CTTNBP2NL NACA RGR CHST1 CALM3 GGCT RETREG2 HYAL2 PITHD1 SLC27A1 NGEF ACOT9 PRDX2 CALB2 TMEM14A PFN2 RPS28 MAST2 RBM41 DOP1B MIDN NACAD ASPHD1 ASS1 RTN3 GOLGA7B NWD2 SULT4A1 MAP1LC3A SLC35A2 RCC2 ZNF195 ARF1 PFDN5 CEP41 RARB ALKBH7 PRR13 FREM1 RANBP10 EBF4 SKIL LAPTM4B TOMM20 CLYBL MXRA7 SPG7 CHMP4B ALDOA TPGS2 NDUFB1 ARK2C CHMP3 PCMT1 NDRG4 TGOLN2 CCNI COPRS ASB3 KANSL3 CDC25B SPTBN5 NBAS ANP32E ZNF100 BLTP3B CLTA KCNV1 GXYLT2 FZD3 TRPM3 SLC51A ANKRD28 CXCL14 ZC3HAV1L B3GALT5 FKBP1A CTNNB1 LRTM2 AGTPBP1 NUPR2 ATP2B3 FAM184B YWHAG RNF181 MCUR1 RNFT2 LAGE3 SYT4 PSMD13 GBA1 IFI27L1 SPDYE5 NDUFA10 NLRP1 MYADM RAB22A SMYD2 MACC1 STS HAPSTR1 WBP1L LYPLA1 EBP RBMS2 RND1 RHOJ PGGT1B NDUFB6 GABRG2 NDUFB8 FAIM KCNJ6 STEAP2 MRPL57 PRR7 TM2D3 FAM131B RPS6KL1 PARD6B TSPAN13 SPIN2A CPPED1 ACYP2 LZTS3 CDK5 NPR3 HLF GRIP1 NAPG NPTX1 NCS1 NF2 KIFAP3 SERINC3 HELLS DUSP7 C3orf80 SYT13 POU6F1 ARF3 ITGAX ZPR1 APOOL PEBP1 BNIP3 MLC1 C1orf216 PTPDC1 TMEM129 PPP3CB CATSPERE DBNL POLR2K TXN SELENOM LY6E FOLH1 CHAD PKIB CHAF1A CAPNS1 CUL2 LYNX1 FAM241B SNCA YWHAZ GSTO1 SCN11A TBL1XR1 FXYD7 NEMP2 SLC39A10 SLC6A17 RASIP1 ITGA4 DRAP1 EDEM1 KCNJ4 ZNF273 CCDC149 DCAF8 SNU13 GDA NDUFA1 SLC25A5 COL5A2 STX1B EMC3 ASIC1 FKBP1B TMEM160 ARL13B LRP2 CDS2 UCP2 KIF5A DBF4B NDUFB11 CD74 UQCRB IFI6 LMO3 SERF1A SYCE1 STK16 HMGCLL1 COX6A1 EPHA6 CACNA1A SLC25A26 PTGFRN AP2B1 FAM219A ALDH1A1 DOK5 CYRIA VAMP7 ATP6V0B PDGFD KLHDC9 LSM2 SNCB PRR16 RNF11 MESD POLR3E RORB ATP6V1F SCRN2 HIGD1A FOCAD TRIM25 PPM1L COX7A1 TXNL1 VASH1 TAMALIN DNAJC10 EPAS1 SUB1 NNT ATP6V1B2 ARPC3 CCM2 FUNDC2 NECAB1 GOT2 PCYOX1L SEMA4F GPAA1 IFT80 FREM2 NDUFA12 HTR2A THAP6 RPS19BP1 DGLUCY SUCLA2 ITGA9 NELL1 SHC4 DACH2 FBXW11 CDK16 ACTC1 ZDHHC11 PCSK1 RRAGD CDK5R1 AP2M1 SORL1 COPS7A TCEAL5 PTPRS BSN CLDND2 MRFAP1 YWHAB LGALS1 SLC25A4 UROD TRIL TBR1 ZNF585B TGFBR3L PTPN21 YWHAH ILRUN VAV2 ATP9A PLA2R1 TMEM151A DMAC1 PRMT8 SEH1L CARNS1 LZTS1 CCDC85B PGK1 RTF1 PGM2L1 PARP14 SMAP2 GTPBP3 SCLY MZT1 SPTB COQ4 APLN DGKZ PLS3 KLF8 GRB2 C11orf87 ACTR1B CRH FAM234B WNT10B ABHD12 SVOP BCL2L2 ATP6V1E1 PPDPF ECT2 MRPL51 STMN3 ANXA11 PSMA7 GPR83 ACVR2A SHROOM3 PNKD ST3GAL5 NUDT14 ADGRL1 ADCY1 SEMA4C ATG5 COLGALT2 DSTN AGAP2 JPH1 MAGI3 GAS7 ANTKMT GABRA1 SHISA4 PSMD1 DNAH14 PAFAH1B2 FAAP100 SPEF2 EGR4 PLEKHB2 EIF5A2 LMO1 SLC17A7 ARLN TPM3 MCM6 RAP1B EZH2 FLVCR1 TOP3A UCHL1 ERLEC1 HSPB3 NPM1 IFT54 NAP1L1 FAM111A ABRACL HMGCS1 ABL2 LUC7L3 ARMC3 SSR1 DMTN CFL1 PCBD2 TMEM208 FUNDC1 RASGEF1C FAM86B2 GABRQ LGI2 MRPS17 TIMM17A NAP1L5 FNDC5 RPS15 CKMT1B AP2S1 SOCS5 ARHGDIG TUB UNC5D MRPL55 SCPEP1 PLBD2 PLCB4 FAM174A TCEAL8 DTNA VEGFA LRRC73 ZNF736 ME1 MOAP1 ZNF19 TASP1 PRKAB1 OLFM1 C1QL3 STOML1 FAM81A TLL1 ARL8B GALNT8 TUNAR STT3B BRD9 GPATCH2 DHX30 RGL1 ZNF496 PCBP3 TAPBP C1orf115 PPIA RHOBTB2 EFCAB6 CLTC SCAI RBP4 SET MOBP PRCC RBMS3 SYT9 ENC1 PPP2R2A NAP1L2 ADCYAP1R1 ARSD WSCD2 NRIP3 PAQR7 KAT14 ISCU LYRM9 PHLPP2 CDH6 CYS1 ENO2 FAM47E FKBP9 SPPL2B PRRG3 GLS NECAB2 HLA-DRA CD83 SLC30A10 FREM3 SLC20A1 RAB6B FEM1B MRPS21 CDK20 PRPS2 RAB36 RGS5 PDP1 TMEM141 KCNA4 OPTN CFAP263 LMO4 NIPSNAP1 IFT81 FBXL2 SUMO3 CDKN2D NFIC TCEAL6 MSMO1 UBFD1 EIF1 C10orf143 PKM KLF7 FRMPD2 MTMR12 AMER3 IDS RIMS3 KCNC4 STARD7 COX7B CFDP1 PARD6A LRP1 TEAD1 FGGY PDGFC CFAP36 MICU3 PGAP2 CYP2J2 RTN4 SLF2 LNP1 MAS1 RASL10A USP9X GFOD1 UBTD2 CTXN3 SH3GL2 ADCYAP1 MICOS13 DMRT2 ADGRB2 ZKSCAN8 CPNE6 ALKBH4 CA11 SUMO1 NOL9 KLHL32 CACNG8 WSB2 PHF24 VAPB ING3 ERICH3 GARIN5A ADCY8 LRP12 TMOD2 MNT FBXL17 IP6K1 CLTB FAT1 WDPCP PSD3 POLR2D ATP6V1D NSG2 RGS4 FAM90A1 NIT2 CBLN4 UQCRQ RTN4R VGF EPHX2 GSTK1 SLC25A44 ACP2 PMEPA1 MAP4 FABP3 CRIP2 SALL2 ARHGAP17 SLC25A3 SNX22 PRDX5 RNPEP SSR4 KIFC3 SRC RPS4X ZBTB18 OTUB1 GOT1 SGTB BTN3A1 FRZB KATNAL1 RNLS PNMA8C BTRC KRAS LRIG2 MORN1 GRINA TCIM CIPC UQCC1 CHMP5 ZNF320 LANCL2 TOLLIP RPL27 TAMM41 NANOS3 HBQ1 S100PBP ASXL3 ALG13 CHID1 RASGRF1 PLD3 CFAP52 MRPL22 PARN NUDT18 PSMD8 FBLN7 PSMB1 XRCC2 SETD7 SUV39H1 SNX27 ZNF135 CDK5R2 SLC20A2 ARPC4 ACAP1 GNB1 ADHFE1 SCN3B MATCAP1 SMIM13 CEP128 DAAM1 TRIM45 ARSG ENTPD1 MYG1 PNMA2 EPHB6 NBL1 RASSF7 OAZ1 DTX2 CTNND1 SLC4A8 ATOX1 ERP29 ZFYVE16 ZNF264 LSM4 ZNF121 TUBB4B SMAD3 METTL9 ARL6IP6 NOVA2 TM2D1 ETS1 NUCKS1 NOPCHAP1 BASP1 PLA2G4C PACSIN1 METTL15 VAMP2 VAMP1 MYL6 SEC11C CHML ASRGL1 MCF2 RPL36AL KCNS2 ADAM12 SLC6A15 EPS15 MFSD6 C4orf33 GLMN BAG1 CREG2 ATP6V0D1 VANGL2 ERMAP B3GALT6 MAP3K13 CD99L2 EXD3 TVP23C PSMC2 VPS35 INAFM1 MTCH1 FBXL7 KCTD8 BLCAP SLC7A14 ZMAT1 PLAAT3 LCP1 ROBO3 SELENOW GALC APP SERPINI1 SLC60A1 OPRK1 MTCL2 RAP2B AKR1A1 FAM153A GATD3 ITPA CLUL1 UQCRH KIF6 PREPL NPTN ACOT2 NPM2 MRPL24 LRRC49 DYNLL1 SPARC GPR26 MAP2K1 CD46 ENKUR TSHZ2 ZNF783 SMU1 CHIC1 USP22 HHAT IRGQ SPDYE15 FCGRT CHM PLEKHG1 OXA1L PC MPC2 ADA2 HLTF BRK1 SLC25A45 TSR2 SYT1 PGAM1 USP6NL CMAS SNN MRAP2 PIANP CCND2 ABHD14A GNAZ POLR2L UNC79 INSIG1 SPAG9 KRT31 PNPO DPYSL2 RAP2A KLHL13 PGM1 NEDD8 GOLGA8M MAN1C1 VDAC1 CAMK2N1 DHCR24 FIS1 TCEAL4 TMEM59L VMA21 BACH1 AADAT IFFO1 NSDHL SCAMP1 SLC10A7 MYL12B SKP1 CCDC25 KMO SCARA3 FSTL1 RAB8B NDEL1 TMA7 CHCHD10 SH3GLB2 IPMK POLE4 NME1 CISD1 COL5A3 PTER CYB561 PPP1R9B UQCC4 PHACTR4 HPCAL4 TXNRD2 MYL6B KCNA2 MAP1B RTL10 GPR137C DYNLT3 NDUFA3 PRKAR2B PDE8A ATXN7L3B PJA2 TAC3 MAL2 ADAR EMC7 MDFIC CDYL2 FBXO36 PRELID2 SLC25A20 NEUROD6 EFR3B ZNF618 SAE1 SPRING1 CITED1 TMEM107 NRSN1 GPX4 CD24 MRPL41 ANKRD11 TAF1A TMEM121B ARF5 SEL1L H2AZ1 FANCC BBLN PPFIBP1 CBX5 CDK7 FANCE B3GALT1 CLSTN3 SCN2B TSPYL5 GJD2 GBE1 TAOK1 SLC39A7 CCK RAN SCLT1 NDFIP2 IER2 SLC11A2 TMEM191C GUK1 DAAM2 ZNF658 TAFA2 KCNJ12 PTPN18 ADCY2 ICA1L PFKM DUSP2 GPR107 SSTR1 COX14 CELSR2 PIM3 TCEAL2 CNR1 SERINC1 PTPN11 AP1S3 TMEM70 ATG14 FARP2 GPR19 GLB1 DIPK2A IFT43 NAPB CHP1 PTGES2 COL20A1 UBXN6 RAB3A WDR47 ANKRD7 MRPS23 CYP46A1 TTC9B CDC40 ATP6AP1 DNAL4 MMGT1 ADM NDUFAB1 CHN1 NSUN3 PURG SCAMP5 TPD52L2 NONO INTS6L SLC33A2 FADS2 MRPL42 CKB SNRNP25 NMD3 COX8A EGFL7 GADD45GIP1 CEP83 CCDC71L GDPGP1 HLA-DRB1 APH1A FAM168B COX15 NUDT4 PTMS GCNT4 R3HDM2 TMEM170A FAM133A CCDC34 DIRAS1 TRPT1 DYNC2H1 PPP3R1 UQCR10 CSF3R SOD1 PTPN1 SLN CCDC74A ST6GALNAC3 CCDC144A ATP13A3 ARL4C RAB6A CHAMP1 LTBP1 CTNNA2 BLOC1S2 LSM12 HLA-C SCN1B TPI1 SLC15A4 ORC6 ATP1A3 SUSD4 WDR13 DDX39B STX1A EHD4 NRXN2 COPS9 ZNF41 NICOL1 MPPED1 DAB2IP SLC35F2 CRHBP SP100 PLCH1 MANBA DNHD1 TSPYL1 LY6G5C BCL7C RABAC1 NAA38 ATP6V1A SMIM10L2B COX6B1 C22orf39 SEZ6L2 PLEKHJ1 MDH1 SENP2 AGPAT1 STARD9 PAK3 GPATCH4 PRKACA POM121 GEMIN8 ZNF66 KDM3B CPLX1 ASB1 NUAK1 APRT EPDR1 MESP1 POMK TDRP NADK2 COL12A1 COX7A2 TPM4 ADCK1 PSAP HOPX MZF1 PIN1 UROS STMN1 CCDC146 LSP1 SEL1L3 SNAPC5 TMEM164 NDUFB7 YWHAE RNGTT ATAD1 CPM GPD1 ZNF426 CYB5D2 FAAH2 MCC UBE2V2 FBXO2 DIRAS2 CRTAP PNMA1 HSPA8 RBM3 SLC30A7 ATP6V1G2 SERGEF FAM3C ARPC2 EIF4H ZNF280C MCHR1 SYNGR1 PPIH NAV1 RAB30 FAM184A PPM1H PSMD12 PPARGC1A MGST3 PCNX2 VDAC3 ZNF641 GCA CX3CL1 MED10 JPT1 MATN4 NUTF2 SYP CKMT1A ARMH3 GMFB TMEM41B GM2A TTLL3 NPTXR BLVRB CACNB1 QPRT DNAAF11 SLC25A6 B9D1 GABARAPL1 ATP6AP2 WDR33 TMEM8B DTD1 MZT2B ZYG11B SFT2D2 AP1S1 CLCN4 RAB2B IL20RA PREX2 APLP2 PRKAR1A BORCS8 GSTA4 MZT2A HERC6 SCD TUBB2A ASMTL VXN PRUNE2 XYLB ZNF577 TIMM13 LCMT1 RTL8C NOC4L TTC7A VSTM2L EIF4E3 HLA-DRB5 NDUFB2 S1PR2 TRAF3 CCDC148 LTB EIF2S3 RUBCNL ASPNAT DPYSL5 LKAAEAR1 SMAP1 LAMC1
